Paper: PMC13567232
Source: Rummagene, which extracts columns of genes from supplementary tables. Genes are given as human symbols even where the study used another organism, and not in the table's order.

Column: v1.xml-Table_3-Code
Genes (19): KRT1, KRT10, KRT14, KRT15, KRT16, KRT17, KRT18, KRT19, KRT20, KRT23, KRT24, KRT25, KRT26, KRT27, KRT3, KRT4, KRT5, KRT7, KRT9
